Paper: PMC12409427
Gene lists read by software from the paper's tables and supplementary files (Rummagene). Names were converted to human gene symbols, whatever the organism studied; row order is not kept.

Column: mmc1.xlsx-Sheet1-ID
Genes (9): DMD, ICOS, PLCB4, PNPLA3, KYNU, POLE3, DUSP1, DUSP10, DFFB
